Source: Rummagene, which extracts columns of genes from supplementary tables. Genes are given as human symbols even where the study used another organism, and not in the table's order.

Genes (7): CCR3, CD200R1, HES1, IL5RA, OGG1, SRGAP3, TEC
Column: Supplementaryfile1.pdf-1-Unnamed_1

Genes (5): CNKSR3, MDGA1, MYB, RAB44, SYNE1
Column: Supplementaryfile1.pdf-3-Unnamed_1

Genes (8): ASRGL1, DIO2, FGFR2, P2RY2, PLAAT1, PTGDR2, SLC4A8, ZC3H10
Column: Supplementaryfile1.pdf-5-Unnamed_1

Genes (6): ASB2, CEBPE, CS, CYSLTR1, SLC7A8, TEX30
Column: Supplementaryfile1.pdf-6-Unnamed_1

Genes (6): ACSM1, ACSM3, FBN1, PRSS33, PRSS41, SEMA7A
Column: Supplementaryfile1.pdf-7-ZSCAN2

Genes (6): ALOX15, EEF2K, PARD6A, PIK3R6, SMPD3, SPNS3
Column: Supplementaryfile1.pdf-8-Unnamed_1

Genes (7): ACSF2, ADGRE1, CCL23, CORO6, EPN2, HRH4, OCA2
Column: Supplementaryfile1.pdf-9-PMP22

Genes (6): CACNG6, CACNG8, CLC, GIPR, SIGLEC8, VSTM1
Column: Supplementaryfile1.pdf-10-Unnamed_1

Paper: PMC12832990
